Paper: PMC10931776
Gene lists read by software from the paper's tables and supplementary files (Rummagene). Names were converted to human gene symbols, whatever the organism studied; row order is not kept.

Column: ijms-25-03027.nxml-Table_4-Agents; ijms-25-03027.nxml-Table_5-Agents
Genes (5): C5, DDX53, C4A, C3, C2
